Source: Rummagene, which extracts columns of genes from supplementary tables. Genes are given as human symbols even where the study used another organism, and not in the table's order.

Genes (8): FAS CPT1B PNPLA2 SLC27A1 GAPDH LIPE LPL FABP4
Column: fvets-08-828165.nxml--Unnamed_0
Caption: follows: 2 −ΔΔCt (ΔΔCt = ΔCt geneofinterest−ΔCtGAPDH) (16). Primer sequences are shown in the **Table 2**  Primers used for quantitative real-time PCRACCFASSREBP-1cHSLLPLATGLCPT1BPPAR γAMPK αFATP1FAT/CD36FABP4GAPDH

Paper: PMC8859423
